Paper: PMC11260869 (part 1 of 2)
Gene lists read by software from the paper's tables and supplementary files (Rummagene). Names were converted to human gene symbols, whatever the organism studied; row order is not kept.

Column: mmc10.xlsx-S9A-S9A_Prioritized_Genes_from_GWAS_of_All_MetS
Genes (572): AARS1, ABI3, ACBD4, ACP1, ACP2, ADAM11, ADGRV1, ADO, AGBL2, AGBL5, AKIRIN1, ALDOA, ALKAL2, AMFR, AMIGO3, AMOTL2, AMT, ANGPTL3, ANGPTL4, ANKRD24, ANKRD29, ANKRD45, AP5B1, APEH, APOA1, APOA4, APOA5, APOB, APOC1, APOC2, APOC3, APOC4, APOE, ARFGAP2, ARHGAP1, ARHGAP42, ARID1A, ARID5B, ARL2, ARL2BP, ASPHD1, ATCAY, ATG13, ATG4C, ATP5MC1, ATP5MG, ATRAID, ATXN2L, B3GAT3, B4GALNT2, B4GAT1, BABAM2, BACE1, BAD, BAZ1B, BBS1, BCKDK, BCL7B, BEST1, BLTP3A, BMAL1, BMP3, BMP8A, BMP8B, BOLA2, BRMS1, BSN, BTBD10, BUD13, C11orf68, C11orf71, C1QL1, C1QTNF4, C1orf105, CABCOCO1, CACNA2D2, CACTIN, CAD, CADM1, CALCOCO2, CAMKV, CAPN1, CAPNS2, CATSPERZ, CBX1, CCDC121, CCDC85B, CCDC88B, CCDC92, CCNH, CD164L2, CD300LG, CDHR4, CDIPT, CDK1, CELF1, CENPL, CEP164, CEP55, CEP68, CEP85, CES1, CETN3, CETP, CFAP119, CFL1, CGREF1, CITED2, CKAP5, CLASRP, CLEC18A, CLEC18C, CLIP2, CLPTM1, CMTR2, CNIH2, COBLL1, COG4, COX8A, CPNE2, CREB3L1, CRY2, CSTPP1, CTSW, CYB561D2, CYB5B, CYP24A1, CYP2C19, CYP2C8, CYP2C9, DAGLA, DAPK3, DARS2, DCAKD, DDB2, DDX19A, DDX19B, DLX3, DLX4, DNAH10, DNM3, DOC2A, DOCK3, DOCK7, DOK2, DOK5, DRAP1, EBI3, EEF1G, EEF2, EFEMP2, EFTUD2, EGR2, EHBP1L1, EIF2B4, EMILIN1, EML3, EXOSC6, EYA1, F2, FADS1, FADS2, FADS3, FAM110C, FAM117A, FAM180B, FAM76A, FAM89B, FANCE, FASLG, FAU, FBRS, FBXL19, FCSK, FEN1, FERMT3, FFAR4, FGF5, FGR, FIBP, FIMP1, FLRT1, FNBP4, FNDC4, FOLH1, FOSL1, FOSL2, FTH1, FTO, GAL3ST3, GALNT2, GALNT3, GCA, GCKR, GDF7, GDPD3, GFAP, GMPPB, GNAI2, GNAO1, GNAT1, GNGT2, GNL2, GPATCH3, GPN1, GPN2, GPR137, GPX1, GRB14, GTF3C2, HELLS, HEMK1, HERPUD1, HEXIM1, HEYL, HIRIP3, HMG20B, HMGN2, HOXB13, HOXB3, HOXB6, HOXB7, HOXB8, HOXB9, HPCAL4, HS1BP3, HSD17B12, HSD3B7, HYAL1, HYAL3, IFI6, IFIH1, IFRD2, IFT172, IGF2BP1, IL34, ILRUN, INKA1, INO80E, INPP5B, INTS10, IP6K1, IPO9, IRS1, IRX3, IRX5, IRX6, ITGAX, JMJD1C, KAT5, KAT7, KAT8, KBTBD4, KCNH7, KCNK4, KCNK7, KCTD13, KDF1, KHK, KIF22, KLHDC8B, KLHL20, KMT2A, KPNB1, KRTCAP3, LDAH, LGI1, LIMK1, LMOD1, LPCAT2, LPL, LRP4, LYSMD3, MACF1, MACROD1, MADD, MAP2K2, MAP3K11, MAPK3, MAPKAPK3, MAPT, MAZ, MBLAC2, MC4R, MDK, MEIOC, METTL13, MFSD12, MLXIPL, MON1A, MPND, MPP2, MPV17, MRPL33, MRPL49, MSC, MSL2, MST1, MST1R, MT1A, MT1E, MT1F, MT1G, MT1H, MT1M, MT1X, MT2A, MT3, MTCH2, MUS81, MVP, MYBPC3, MYC, MYL11, MYO1F, MYOF, MYRF, NAA80, NCK1, NDUFB9, NDUFS3, NDUFS5, NECTIN2, NFAT5, NFATC2IP, NFE2L1, NGFR, NICN1, NLRC5, NMT1, NOB1, NOC3L, NPC1, NPIPB12, NQO1, NR0B2, NR1H3, NRBF2, NRBP1, NSMCE2, NSUN5, NT5C1A, NUDC, NUDT21, NUDT22, NUP160, NUP93, NUPR1, NXPH3, OGFOD1, ORAI3, OST4, OTUB1, OVOL1, OXCT2, PABPC4, PACSIN3, PAFAH1B2, PARVA, PATJ, PBRM1, PCCB, PCNX1, PCNX3, PCSK7, PDGFC, PDIK1L, PDK2, PDLIM1, PDPR, PFDN4, PHB1, PHOSPHO1, PIGC, PIGN, PIGV, PIP5K1C, PLCB3, PLCD3, PLCE1, PMAIP1, PNPO, POLA2, POM121, POU3F1, PPIE, PPM1G, PPP1CB, PPP1R14B, PPP4C, PRAC1, PRAC2, PRDX6, PROS1, PRR14, PRRT2, PRSS36, PRSS53, PSMC3, PSME3IP1, PTPMT1, PTPRJ, PURG, PXDN, PYDC1, RAB1A, RAB1B, RAPSN, RASA1, RASSF1, RBKS, RBM4B, RBM5, RBM6, RBM7, RBP4, RC3H1, REEP3, RELA, RELCH, REXO2, RHOA, RHOBTB1, RMC1, RNASEH2C, RNF123, RNF214, RNPEP, ROM1, RPGRIP1L, RPS10, RPS6KA1, RPS6KA4, RRAGC, RSPO3, RSPRY1, RTKN2, SART1, SCN2A, SCN3A, SCN9A, SCYL1, SEMA3F, SEPTIN1, SETD1A, SEZ6L2, SF3B2, SF3B3, SFN, SH2D4A, SH3BGRL3, SHISA4, SIDT2, SIK3, SIPA1, SIRT6, SLC12A3, SLC25A39, SLC25A45, SLC35B1, SLC35D4, SLC35G1, SLC35G2, SLC38A11, SLC39A13, SLC4A1AP, SLC5A11, SLC5A6, SLC6A2, SNF8, SNRPC, SNX17, SNX32, SP2, SPATA31H1, SPI1, SPINDOC, SPNS1, SPOP, SQLE, SRCAP, ST3GAL2, STAG1, STAP2, STIP1, STMN1, STX19, STX1A, STX1B, STX4, SUCO, SUPT7L, SYTL1, SYVN1, TAF11, TAGLN, TAOK2, TATDN1, TBC1D10B, TBC1D12, TBL2, TBX6, TCTA, TCTN2, TERF2, THADA, TIGD3, TIMM17A, TIMM44, TJP3, TLCD3B, TM7SF2, TMEM132A, TMEM151A, TMEM161B, TMEM219, TMEM258, TNRC6A, TOMM40, TPO, TRAIP, TRIM50, TRIM54, TRIM63, TRNP1, TRPT1, TSHZ2, TTLL6, TUT1, UBA7, UBE2Z, UBE4A, USP1, USP28, VAMP4, VEGFA, VEGFB, VKORC1, VPS37D, VTA1, VWCE, WASHC5, WDR6, WDTC1, WWP2, XPO7, YIF1A, YJU2, YPEL3, ZBTB16, ZBTB7A, ZDHHC18, ZDHHC24, ZFP36L2, ZFTA, ZNF225, ZNF267, ZNF365, ZNF408, ZNF512, ZNF513, ZNF572, ZNF593, ZNF646, ZNF652, ZNF664, ZNF668, ZNF77, ZNF771, ZNHIT2, ZNRD2, ZPR1

Column: mmc10.xlsx-S9A-Unnamed_1
Genes (571): AARS1, ABI3, ACBD4, ACP1, ACP2, ADAM11, ADGRV1, ADO, AGBL2, AGBL5, AKIRIN1, ALDOA, ALKAL2, AMFR, AMIGO3, AMOTL2, AMT, ANGPTL3, ANGPTL4, ANKRD24, ANKRD29, ANKRD45, AP5B1, APEH, APOA1, APOA4, APOA5, APOB, APOC1, APOC2, APOC3, APOC4, APOE, ARFGAP2, ARHGAP1, ARHGAP42, ARID1A, ARID5B, ARL2BP, ASPHD1, ATCAY, ATG13, ATG4C, ATP5MC1, ATP5MG, ATRAID, ATXN2L, B3GAT3, B4GALNT2, BABAM2, BACE1, BAD, BAZ1B, BBS1, BCKDK, BCL7B, BEST1, BLTP3A, BMAL1, BMP3, BMP8A, BMP8B, BOLA2, BRMS1, BSN, BTBD10, BUD13, C11orf68, C11orf71, C1QL1, C1QTNF4, C1orf105, CABCOCO1, CACNA2D2, CACTIN, CAD, CADM1, CALCOCO2, CAMKV, CAPN1, CAPNS2, CATSPERZ, CBX1, CCDC121, CCDC85B, CCDC88B, CCDC92, CCNH, CD164L2, CD300LG, CDHR4, CDIPT, CDK1, CELF1, CENPL, CEP164, CEP55, CEP68, CEP85, CES1, CETN3, CETP, CFAP119, CFL1, CGREF1, CITED2, CKAP5, CLASRP, CLEC18A, CLEC18C, CLIP2, CLPTM1, CMTR2, CNIH2, COBLL1, COG4, COX8A, CPNE2, CREB3L1, CRY2, CSTPP1, CTSW, CYB561D2, CYB5B, CYP24A1, CYP2C19, CYP2C8, CYP2C9, DAGLA, DAPK3, DARS2, DCAKD, DDB2, DDX19A, DDX19B, DLX3, DLX4, DNAH10, DNM3, DOC2A, DOCK3, DOCK7, DOK2, DOK5, DRAP1, EBI3, EEF1G, EEF2, EFEMP2, EFTUD2, EGR2, EHBP1L1, EIF2B4, EMILIN1, EML3, EXOSC6, EYA1, F2, FADS1, FADS2, FADS3, FAM110C, FAM117A, FAM180B, FAM76A, FAM89B, FANCE, FASLG, FAU, FBRS, FBXL19, FCSK, FEN1, FERMT3, FFAR4, FGF5, FGR, FIBP, FIMP1, FLRT1, FNBP4, FNDC4, FOLH1, FOSL1, FOSL2, FTH1, FTO, GAL3ST3, GALNT2, GALNT3, GCA, GCKR, GDF7, GDPD3, GFAP, GJC1, GMPPB, GNAI2, GNAO1, GNAT1, GNGT2, GNL2, GPATCH3, GPN1, GPN2, GPR137, GPX1, GRB14, GTF3C2, HELLS, HEMK1, HERPUD1, HEXIM1, HEYL, HIRIP3, HMG20B, HMGN2, HOXB13, HOXB3, HOXB6, HOXB7, HOXB8, HOXB9, HPCAL4, HS1BP3, HSD17B12, HSD3B7, HYAL1, HYAL3, IFI6, IFIH1, IFRD2, IFT172, IGF2BP1, IL34, ILRUN, INKA1, INO80E, INPP5B, INTS10, IP6K1, IPO9, IRS1, IRX3, IRX5, IRX6, ITGAX, JMJD1C, KAT5, KAT7, KAT8, KBTBD4, KCNH7, KCNK4, KCNK7, KCTD13, KDF1, KHK, KIF22, KLHDC8B, KLHL20, KMT2A, KPNB1, KRTCAP3, LDAH, LGI1, LIMK1, LMOD1, LPCAT2, LPL, LRP4, LYSMD3, MACF1, MACROD1, MADD, MAP2K2, MAP3K11, MAPK3, MAPKAPK3, MAPT, MAZ, MBLAC2, MC4R, MDK, MEIOC, METTL13, MFSD12, MLXIPL, MON1A, MPND, MPP2, MPV17, MRPL33, MRPL49, MSC, MSL2, MST1, MST1R, MT1A, MT1E, MT1F, MT1G, MT1H, MT1M, MT1X, MT2A, MT3, MTCH2, MUS81, MVP, MYBPC3, MYC, MYL11, MYO1F, MYOF, MYRF, NCK1, NDUFB9, NDUFS3, NDUFS5, NECTIN2, NFAT5, NFATC2IP, NFE2L1, NGFR, NICN1, NLRC5, NMT1, NOB1, NOC3L, NPC1, NQO1, NR0B2, NR1H3, NRBF2, NRBP1, NSMCE2, NSUN5, NT5C1A, NUDC, NUDT21, NUDT22, NUP160, NUP93, NUPR1, NXPH3, OGFOD1, ORAI3, OST4, OTUB1, OVOL1, OXCT2, PABPC4, PACSIN3, PAFAH1B2, PAGR1, PARVA, PATJ, PBRM1, PCCB, PCNX1, PCNX3, PCSK7, PDGFC, PDIK1L, PDK2, PDLIM1, PDPR, PFDN4, PHB1, PHOSPHO1, PIGC, PIGN, PIGV, PIP5K1C, PLCB3, PLCD3, PLCE1, PMAIP1, PNPO, POLA2, POM121, POU3F1, PPIE, PPM1G, PPP1CB, PPP1R14B, PPP4C, PRAC1, PRAC2, PRDX6, PROS1, PRR14, PRRT2, PRSS36, PRSS53, PSMC3, PSME3IP1, PTPMT1, PTPRJ, PURG, PXDN, PYDC1, RAB1A, RAB1B, RAPSN, RASA1, RASSF1, RBKS, RBM4B, RBM5, RBM6, RBM7, RBP4, RC3H1, REEP3, RELA, RELCH, REXO2, RFLNA, RHOA, RHOBTB1, RMC1, RNASEH2C, RNF123, RNF214, RNPEP, ROM1, RPGRIP1L, RPS10, RPS6KA1, RPS6KA4, RRAGC, RSPO3, RSPRY1, RTKN2, SART1, SCN2A, SCN3A, SCN9A, SCYL1, SEMA3F, SEPTIN1, SETD1A, SEZ6L2, SF3B2, SF3B3, SFN, SH2D4A, SH3BGRL3, SHISA4, SIDT2, SIK3, SIPA1, SIRT6, SLC12A3, SLC25A39, SLC25A45, SLC35B1, SLC35D4, SLC35G1, SLC35G2, SLC38A11, SLC39A13, SLC4A1AP, SLC5A11, SLC5A6, SLC6A2, SNF8, SNRPC, SNX17, SNX32, SP2, SPATA31H1, SPI1, SPINDOC, SPNS1, SPOP, SQLE, SRCAP, ST3GAL2, STAG1, STAP2, STIP1, STMN1, STX19, STX1A, STX1B, STX4, SUCO, SUPT7L, SYTL1, SYVN1, TAF11, TAGLN, TAOK2, TATDN1, TBC1D10B, TBC1D12, TBL2, TBX6, TCTA, TCTN2, TERF2, THADA, TIGD3, TIMM17A, TIMM44, TJP3, TLCD3B, TM7SF2, TMEM132A, TMEM151A, TMEM161B, TMEM219, TMEM258, TNRC6A, TOMM40, TPO, TRAIP, TRIM50, TRIM54, TRIM63, TRNP1, TRPT1, TSHZ2, TTLL6, TUT1, UBA7, UBE2Z, UBE4A, USP1, USP28, VAMP4, VEGFA, VEGFB, VKORC1, VPS37D, VTA1, VWCE, WASHC5, WDR6, WDTC1, WWP2, XPO7, YIF1A, YJU2, YPEL3, ZBTB16, ZBTB7A, ZDHHC18, ZDHHC24, ZFP36L2, ZFTA, ZNF225, ZNF267, ZNF365, ZNF408, ZNF512, ZNF513, ZNF572, ZNF593, ZNF646, ZNF652, ZNF664, ZNF668, ZNF77, ZNF771, ZNHIT2, ZNRD2, ZPR1

Column: mmc10.xlsx-S9A-Unnamed_8
Genes (571): AARS1, ABI3, ACBD4, ACP1, ACP2, ADAM11, ADGRV1, ADO, AGBL2, AGBL5, AKIRIN1, ALDOA, ALKAL2, AMFR, AMIGO3, AMOTL2, AMT, ANGPTL3, ANGPTL4, ANKRD24, ANKRD29, ANKRD45, AP5B1, APEH, APOA1, APOA4, APOA5, APOB, APOC1, APOC2, APOC3, APOC4, APOE, ARFGAP2, ARHGAP1, ARHGAP42, ARID1A, ARID5B, ARL2BP, ASPHD1, ATCAY, ATG13, ATG4C, ATP5MC1, ATP5MG, ATRAID, ATXN2L, B3GAT3, B4GALNT2, BABAM2, BACE1, BAD, BAZ1B, BBS1, BCKDK, BCL7B, BEST1, BLTP3A, BMAL1, BMP3, BMP8A, BMP8B, BOLA2, BRMS1, BSN, BTBD10, BUD13, C11orf68, C11orf71, C1QL1, C1QTNF4, C1orf105, CABCOCO1, CACNA2D2, CACTIN, CAD, CADM1, CALCOCO2, CAMKV, CAPN1, CAPNS2, CATSPERZ, CBX1, CCDC121, CCDC85B, CCDC88B, CCDC92, CCNH, CD164L2, CD300LG, CDHR4, CDIPT, CDK1, CELF1, CENPL, CEP164, CEP55, CEP68, CEP85, CES1, CETN3, CETP, CFAP119, CFL1, CGREF1, CITED2, CKAP5, CLASRP, CLEC18A, CLEC18C, CLIP2, CLPTM1, CMTR2, CNIH2, COBLL1, COG4, COX8A, CPNE2, CREB3L1, CRY2, CSTPP1, CTSW, CYB561D2, CYB5B, CYP24A1, CYP2C19, CYP2C8, CYP2C9, DAGLA, DAPK3, DARS2, DCAKD, DDB2, DDX19A, DDX19B, DLX3, DLX4, DNAH10, DNM3, DOC2A, DOCK3, DOCK7, DOK2, DOK5, DRAP1, EBI3, EEF1G, EEF2, EFEMP2, EFTUD2, EGR2, EHBP1L1, EIF2B4, EMILIN1, EML3, EXOSC6, EYA1, F2, FADS1, FADS2, FADS3, FAM110C, FAM117A, FAM180B, FAM76A, FAM89B, FANCE, FASLG, FAU, FBRS, FBXL19, FCSK, FEN1, FERMT3, FFAR4, FGF5, FGR, FIBP, FIMP1, FLRT1, FNBP4, FNDC3A, FNDC4, FOLH1, FOSL1, FOSL2, FTH1, FTO, GAL3ST3, GALNT2, GALNT3, GCA, GCKR, GDF7, GDPD3, GFAP, GMPPB, GNAI2, GNAO1, GNAT1, GNGT2, GNL2, GPATCH3, GPN1, GPN2, GPR137, GPX1, GRB14, GTF3C2, HELLS, HEMK1, HERPUD1, HEXIM1, HEYL, HIRIP3, HMG20B, HMGN2, HOXB13, HOXB3, HOXB6, HOXB7, HOXB8, HOXB9, HPCAL4, HS1BP3, HSD17B12, HSD3B7, HYAL1, HYAL3, IFI6, IFIH1, IFRD2, IFT172, IGF2BP1, IL34, ILRUN, INKA1, INO80E, INPP5B, INTS10, IP6K1, IPO9, IRS1, IRX3, IRX5, IRX6, ITGAX, JMJD1C, KAT5, KAT7, KAT8, KBTBD4, KCNH7, KCNK4, KCNK7, KCTD13, KDF1, KHK, KIF22, KLHDC8B, KLHL20, KMT2A, KPNB1, KRTCAP3, LDAH, LGI1, LIMK1, LMOD1, LPCAT2, LPL, LRP4, LYSMD3, MACF1, MACROD1, MADD, MAP2K2, MAP3K11, MAPK3, MAPKAPK3, MAPT, MAZ, MBLAC2, MC4R, MDK, MEIOC, METTL13, MFSD12, MLXIPL, MON1A, MPND, MPP2, MPV17, MRPL33, MRPL49, MSC, MSL2, MST1, MST1R, MT1A, MT1E, MT1F, MT1G, MT1H, MT1M, MT1X, MT2A, MT3, MTCH2, MUS81, MVP, MYBPC3, MYC, MYL11, MYO1F, MYOF, MYRF, NCK1, NDUFB9, NDUFS3, NDUFS5, NECTIN2, NFAT5, NFATC2IP, NFE2L1, NGFR, NICN1, NLRC5, NMT1, NOB1, NOC3L, NPC1, NQO1, NR0B2, NR1H3, NRBF2, NRBP1, NSMCE2, NSUN5, NT5C1A, NUDC, NUDT21, NUDT22, NUP160, NUP93, NUPR1, NXPH3, OGFOD1, ORAI3, OST4, OTUB1, OVOL1, OXCT2, PABPC4, PACSIN3, PAFAH1B2, PAGR1, PARVA, PATJ, PBRM1, PCCB, PCNX1, PCNX3, PCSK7, PDGFC, PDIK1L, PDK2, PDLIM1, PDPR, PFDN4, PHB1, PHOSPHO1, PIGC, PIGN, PIGV, PIP5K1C, PLCB3, PLCD3, PLCE1, PMAIP1, PNPO, POLA2, POM121, POU3F1, PPIE, PPM1G, PPP1CB, PPP1R14B, PPP4C, PRAC1, PRAC2, PRDX6, PROS1, PRR14, PRRT2, PRSS36, PRSS53, PSMC3, PSME3IP1, PTPMT1, PTPRJ, PURG, PXDN, PYDC1, RAB1A, RAB1B, RAPSN, RASA1, RASSF1, RBKS, RBM4B, RBM5, RBM6, RBM7, RBP4, RC3H1, REEP3, RELA, RELCH, REXO2, RFLNA, RHOA, RHOBTB1, RMC1, RNASEH2C, RNF123, RNF214, RNPEP, ROM1, RPGRIP1L, RPS10, RPS6KA1, RPS6KA4, RRAGC, RSPO3, RSPRY1, RTKN2, SART1, SCN2A, SCN3A, SCN9A, SCYL1, SEMA3F, SEPTIN1, SETD1A, SEZ6L2, SF3B2, SF3B3, SFN, SH2D4A, SH3BGRL3, SHISA4, SIDT2, SIK3, SIPA1, SIRT6, SLC12A3, SLC25A39, SLC25A45, SLC35B1, SLC35D4, SLC35G1, SLC35G2, SLC38A11, SLC39A13, SLC4A1AP, SLC5A11, SLC5A6, SLC6A2, SNF8, SNRPC, SNX17, SNX32, SP2, SPATA31H1, SPI1, SPINDOC, SPNS1, SPOP, SQLE, SRCAP, ST3GAL2, STAG1, STAP2, STIP1, STMN1, STX19, STX1A, STX1B, STX4, SUCO, SUPT7L, SYTL1, SYVN1, TAF11, TAGLN, TAOK2, TATDN1, TBC1D10B, TBC1D12, TBL2, TBX6, TCTA, TCTN2, TERF2, THADA, TIGD3, TIMM17A, TIMM44, TJP3, TLCD3B, TM7SF2, TMEM132A, TMEM151A, TMEM161B, TMEM219, TMEM258, TNRC6A, TOMM40, TPO, TRAIP, TRIM50, TRIM54, TRIM63, TRNP1, TRPT1, TSHZ2, TTLL6, TUT1, UBA7, UBE2Z, UBE4A, USP1, USP28, VAMP4, VEGFA, VEGFB, VKORC1, VPS37D, VTA1, VWCE, WASHC5, WDR6, WDTC1, WWP2, XPO7, YIF1A, YJU2, YPEL3, ZBTB16, ZBTB7A, ZDHHC18, ZDHHC24, ZFP36L2, ZFTA, ZNF225, ZNF267, ZNF365, ZNF408, ZNF512, ZNF513, ZNF572, ZNF593, ZNF646, ZNF652, ZNF664, ZNF668, ZNF77, ZNF771, ZNHIT2, ZNRD2, ZPR1

Column: mmc10.xlsx-S9B-S9B_Prioritized_Genes_from_GWAS_of_MetS_Cluster_1
Genes (345): ABCA1, ACAA2, ACD, ACP2, ADAM10, AGBL2, AKIRIN1, ALDH1A2, ALDOA, AMFR, ANGPTL4, AP5B1, APOA4, APOA5, APOB, APOC1, APOC2, APOC3, APOC4, APOE, ARFGAP2, ARHGAP1, ARID1A, ARL2, ARL2BP, ASPHD1, ATP5MG, ATP6V0D1, ATP6V1B2, ATXN2L, B4GAT1, BACE1, BAZ1B, BBS1, BCL7B, BMP8A, BOLA2, BRMS1, BUD13, C11orf68, C11orf71, C16orf86, C18orf32, C1QTNF4, CADM1, CAPN1, CAPNS2, CARMIL2, CCDC85B, CCDC92, CCNB2, CD300LG, CDIPT, CELF1, CENPT, CEP164, CEP68, CEP85, CES1, CETP, CFL1, CKAP5, CKMT1A, CLASRP, CLIP2, CLPTM1, CNIH2, COBLL1, CPNE2, CSTPP1, CTCF, CTDSPL2, CTRL, CTSO, CTSW, DDB2, DDX28, DNAH10, DOC2A, DOK2, DPEP2, DPEP2NB, DPEP3, DRAP1, DUS2, EDC4, EFEMP2, EHBP1L1, EIF3J, ELL3, ELMO3, ENKD1, ESRP2, EXOC3L1, F2, FAM180B, FAM76A, FAM89B, FAU, FBRS, FGR, FHOD1, FIBP, FIMP1, FKTN, FNBP4, FOSL1, FRMD5, FSD1L, FTO, FZD2, GAL3ST3, GALNT3, GASK1B, GCA, GDF7, GDPD3, GFOD2, GLRB, GNAO1, GOLM2, GPATCH3, GPN2, GRB14, GTF2A2, HERPUD1, HEYL, HIRIP3, HMGN2, HNF4A, HPCAL4, HS1BP3, HSD11B2, HYPK, IFI6, IFIH1, INO80E, INPP5B, INTS10, IRS1, IRX3, IRX5, IRX6, KAT5, KBTBD4, KCNH7, KCNK7, KCTD13, KCTD19, KDF1, KIF22, KMT2A, LCAT, LCMT2, LDAH, LIMK1, LIPC, LIPG, LPCAT2, LPL, LRP4, LRRC36, LRRC57, MACF1, MADD, MAP1A, MAP3K11, MAPDA, MAPK3, MATCAP1, MAZ, MDK, MINDY2, MLXIPL, MPP2, MRPL49, MSL2, MT1A, MT1E, MT1F, MT1G, MT1H, MT1M, MT1X, MT2A, MT3, MTCH2, MUS81, MVP, MYBPC3, MYC, MYL11, MYO1F, MYO5B, NAT2, NDUFB9, NDUFS3, NDUFS5, NECTIN2, NFATC2IP, NFATC3, NLRC5, NPIPB12, NR0B2, NR1H3, NRN1L, NSMCE2, NSUN5, NT5C1A, NUDC, NUDT21, NUP160, NUP93, NUPR1, NUTF2, OGFOD1, OXCT2, PABPC4, PACSIN3, PAFAH1B2, PARD6A, PATL2, PCCB, PCNX3, PCSK7, PDGFC, PDIA3, PDIK1L, PIGV, PLA2G15, POLA2, POM121, POU3F1, PPIE, PPIP5K1, PPP4C, PRMT7, PRR14, PRRT2, PSKH1, PSMB10, PSMC3, PSME3IP1, PTPMT1, PTPRJ, RAB1A, RAB1B, RANBP10, RAPSN, RBM4B, RBM7, RELA, REXO2, RNASEH2C, RNF111, RNF214, RPGRIP1L, RPL17, RPL17-C18orf32, RPS6KA1, RRAGC, RSPO3, RSPRY1, SART1, SCN2A, SCN3A, SCN9A, SCYL1, SEPTIN1, SEZ6L2, SF3B2, SFN, SH2D4A, SH3BGRL3, SIDT2, SIK3, SIPA1, SLC12A3, SLC12A4, SLC18A1, SLC25A45, SLC38A11, SLC39A13, SLC44A1, SLC6A2, SLC7A6, SLC7A6OS, SLC9A5, SLTM, SMPD3, SNX32, SPI1, SPNS1, SQLE, SRCAP, STMN1, STRC, STX1A, SYVN1, TAGLN, TAOK2, TATDN1, TBC1D10B, TBL2, TBX6, TCTN2, TDO2, THAP11, TIGD3, TIMM44, TLCD3B, TM7SF2, TMEM151A, TMEM219, TOMM40, TP53BP1, TPPP3, TRIM50, TRIM63, TRNP1, TSNAXIP1, TUBGCP4, UBE4A, VEGFA, VPS37D, WASHC5, WDTC1, XPO7, YIF1A, YPEL3, ZBTB16, ZBTB7C, ZDHHC1, ZDHHC18, ZDHHC24, ZNF225, ZNF408, ZNF572, ZNF593, ZNF664, ZNF771, ZNHIT2, ZNRD2, ZPR1, ZSCAN29

Column: mmc10.xlsx-S9B-Unnamed_1
Genes (344): ABCA1, ACAA2, ACD, ACP2, ADAM10, AGBL2, AKIRIN1, ALDH1A2, ALDOA, AMFR, ANGPTL4, AP5B1, APOA4, APOA5, APOB, APOC1, APOC2, APOC3, APOC4, APOE, ARFGAP2, ARHGAP1, ARID1A, ARL2BP, ASPHD1, ATP5MG, ATP6V0D1, ATP6V1B2, ATXN2L, BACE1, BAZ1B, BBS1, BCL7B, BMP8A, BOLA2, BRMS1, BUD13, C11orf68, C11orf71, C16orf86, C18orf32, C1QTNF4, CADM1, CAPN1, CAPNS2, CARMIL2, CCDC85B, CCDC92, CCNB2, CD300LG, CDIPT, CELF1, CENPT, CEP164, CEP68, CEP85, CES1, CETP, CFL1, CKAP5, CKMT1A, CLASRP, CLIP2, CLPTM1, CNIH2, COBLL1, CPNE2, CSTPP1, CTCF, CTDSPL2, CTRL, CTSO, CTSW, DDB2, DDX28, DNAH10, DOC2A, DOK2, DPEP2, DPEP2NB, DPEP3, DRAP1, DUS2, EDC4, EFEMP2, EHBP1L1, EIF3J, ELL3, ELMO3, ENKD1, ESRP2, EXOC3L1, F2, FAM180B, FAM76A, FAM89B, FAU, FBRS, FGR, FHOD1, FIBP, FIMP1, FKTN, FNBP4, FOSL1, FRMD5, FSD1L, FTO, FZD2, GAL3ST3, GALNT3, GASK1B, GCA, GDF7, GDPD3, GFOD2, GLRB, GNAO1, GOLM2, GPATCH3, GPN2, GRB14, GTF2A2, HERPUD1, HEYL, HIRIP3, HMGN2, HNF4A, HPCAL4, HS1BP3, HSD11B2, HYPK, IFI6, IFIH1, INO80E, INPP5B, INTS10, IRS1, IRX3, IRX5, IRX6, KAT5, KBTBD4, KCNH7, KCNK7, KCTD13, KCTD19, KDF1, KIF22, KMT2A, LCAT, LCMT2, LDAH, LIMK1, LIPC, LIPG, LPCAT2, LPL, LRP4, LRRC36, LRRC57, MACF1, MADD, MAP1A, MAP3K11, MAPDA, MAPK3, MATCAP1, MAZ, MDK, MINDY2, MLXIPL, MPP2, MRPL49, MSL2, MT1A, MT1E, MT1F, MT1G, MT1H, MT1M, MT1X, MT2A, MT3, MTCH2, MUS81, MVP, MYBPC3, MYC, MYL11, MYO1F, MYO5B, NAT2, NDUFB9, NDUFS3, NDUFS5, NECTIN2, NFATC2IP, NFATC3, NLRC5, NR0B2, NR1H3, NRN1L, NSMCE2, NSUN5, NT5C1A, NUDC, NUDT21, NUP160, NUP93, NUPR1, NUTF2, OGFOD1, OXCT2, PABPC4, PACSIN3, PAFAH1B2, PAGR1, PARD6A, PATL2, PCCB, PCNX3, PCSK7, PDGFC, PDIA3, PDIK1L, PIGV, PLA2G15, POLA2, POM121, POU3F1, PPIE, PPIP5K1, PPP4C, PRMT7, PRR14, PRRT2, PSKH1, PSMB10, PSMC3, PSME3IP1, PTPMT1, PTPRJ, RAB1A, RAB1B, RANBP10, RAPSN, RBM4B, RBM7, RELA, REXO2, RFLNA, RNASEH2C, RNF111, RNF214, RPGRIP1L, RPL17, RPL17-C18orf32, RPS6KA1, RRAGC, RSPO3, RSPRY1, SART1, SCN2A, SCN3A, SCN9A, SCYL1, SEPTIN1, SEZ6L2, SF3B2, SFN, SH2D4A, SH3BGRL3, SIDT2, SIK3, SIPA1, SLC12A3, SLC12A4, SLC18A1, SLC25A45, SLC38A11, SLC39A13, SLC44A1, SLC6A2, SLC7A6, SLC7A6OS, SLC9A5, SLTM, SMPD3, SNX32, SPI1, SPNS1, SQLE, SRCAP, STMN1, STRC, STX1A, SYVN1, TAGLN, TAOK2, TATDN1, TBC1D10B, TBL2, TBX6, TCTN2, TDO2, THAP11, TIGD3, TIMM44, TLCD3B, TM7SF2, TMEM151A, TMEM219, TOMM40, TP53BP1, TPPP3, TRIM50, TRIM63, TRNP1, TSNAXIP1, TUBGCP4, UBE4A, VEGFA, VPS37D, WASHC5, WDTC1, XPO7, YIF1A, YPEL3, ZBTB16, ZBTB7C, ZDHHC1, ZDHHC18, ZDHHC24, ZNF225, ZNF408, ZNF572, ZNF593, ZNF664, ZNF771, ZNHIT2, ZNRD2, ZPR1, ZSCAN29

Column: mmc10.xlsx-S9B-Unnamed_8
Genes (345): ABCA1, ACAA2, ACD, ACP2, ADAM10, AGBL2, AKIRIN1, ALDH1A2, ALDOA, AMFR, ANGPTL4, AP5B1, APOA4, APOA5, APOB, APOC1, APOC2, APOC3, APOC4, APOE, ARFGAP2, ARHGAP1, ARID1A, ARL2BP, ASPHD1, ATP5MG, ATP6V0D1, ATP6V1B2, ATXN2L, BACE1, BAZ1B, BBS1, BCL7B, BMP8A, BOLA2, BRMS1, BUD13, C11orf68, C11orf71, C16orf86, C18orf32, C1QTNF4, CADM1, CAPN1, CAPNS2, CARMIL2, CCDC85B, CCDC92, CCNB2, CD300LG, CDIPT, CELF1, CENPT, CEP164, CEP68, CEP85, CES1, CETP, CFL1, CKAP5, CKMT1A, CLASRP, CLIP2, CLPTM1, CNIH2, COBLL1, CPNE2, CSTPP1, CTCF, CTDSPL2, CTRL, CTSO, CTSW, DDB2, DDX28, DNAH10, DOC2A, DOK2, DPEP2, DPEP2NB, DPEP3, DRAP1, DUS2, EDC4, EFEMP2, EHBP1L1, EIF3J, ELL3, ELMO3, ENKD1, ESRP2, EXOC3L1, F2, FAM180B, FAM76A, FAM89B, FAU, FBRS, FGR, FHOD1, FIBP, FIMP1, FKTN, FNBP4, FNDC3A, FOSL1, FRMD5, FSD1L, FTO, FZD2, GAL3ST3, GALNT3, GASK1B, GCA, GDF7, GDPD3, GFOD2, GLRB, GNAO1, GOLM2, GPATCH3, GPN2, GRB14, GTF2A2, HERPUD1, HEYL, HIRIP3, HMGN2, HNF4A, HPCAL4, HS1BP3, HSD11B2, HYPK, IFI6, IFIH1, INO80E, INPP5B, INTS10, IRS1, IRX3, IRX5, IRX6, KAT5, KBTBD4, KCNH7, KCNK7, KCTD13, KCTD19, KDF1, KIF22, KMT2A, LCAT, LCMT2, LDAH, LIMK1, LIPC, LIPG, LPCAT2, LPL, LRP4, LRRC36, LRRC57, MACF1, MADD, MAP1A, MAP3K11, MAPDA, MAPK3, MATCAP1, MAZ, MDK, MINDY2, MLXIPL, MPP2, MRPL49, MSL2, MT1A, MT1E, MT1F, MT1G, MT1H, MT1M, MT1X, MT2A, MT3, MTCH2, MUS81, MVP, MYBPC3, MYC, MYL11, MYO1F, MYO5B, NAT2, NDUFB9, NDUFS3, NDUFS5, NECTIN2, NFATC2IP, NFATC3, NLRC5, NR0B2, NR1H3, NRN1L, NSMCE2, NSUN5, NT5C1A, NUDC, NUDT21, NUP160, NUP93, NUPR1, NUTF2, OGFOD1, OXCT2, PABPC4, PACSIN3, PAFAH1B2, PAGR1, PARD6A, PATL2, PCCB, PCNX3, PCSK7, PDGFC, PDIA3, PDIK1L, PIGV, PLA2G15, POLA2, POM121, POU3F1, PPIE, PPIP5K1, PPP4C, PRMT7, PRR14, PRRT2, PSKH1, PSMB10, PSMC3, PSME3IP1, PTPMT1, PTPRJ, RAB1A, RAB1B, RANBP10, RAPSN, RBM4B, RBM7, RELA, REXO2, RFLNA, RNASEH2C, RNF111, RNF214, RPGRIP1L, RPL17, RPL17-C18orf32, RPS6KA1, RRAGC, RSPO3, RSPRY1, SART1, SCN2A, SCN3A, SCN9A, SCYL1, SEPTIN1, SEZ6L2, SF3B2, SFN, SH2D4A, SH3BGRL3, SIDT2, SIK3, SIPA1, SLC12A3, SLC12A4, SLC18A1, SLC25A45, SLC38A11, SLC39A13, SLC44A1, SLC6A2, SLC7A6, SLC7A6OS, SLC9A5, SLTM, SMPD3, SNX32, SPI1, SPNS1, SQLE, SRCAP, STMN1, STRC, STX1A, SYVN1, TAGLN, TAOK2, TATDN1, TBC1D10B, TBL2, TBX6, TCTN2, TDO2, THAP11, TIGD3, TIMM44, TLCD3B, TM7SF2, TMEM151A, TMEM219, TOMM40, TP53BP1, TPPP3, TRIM50, TRIM63, TRNP1, TSNAXIP1, TUBGCP4, UBE4A, VEGFA, VPS37D, WASHC5, WDTC1, XPO7, YIF1A, YPEL3, ZBTB16, ZBTB7C, ZDHHC1, ZDHHC18, ZDHHC24, ZNF225, ZNF408, ZNF572, ZNF593, ZNF664, ZNF771, ZNHIT2, ZNRD2, ZPR1, ZSCAN29
